Paper: PMC9950149
Gene lists read by software from the paper's tables and supplementary files (Rummagene). Names were converted to human gene symbols, whatever the organism studied; row order is not kept.

Column: 41467_2023_36707_MOESM6_ESM.xlsx-Supplementary_Data_3-Unnamed_1
Caption: four meta-modules, which are present in all glioma samples (Fig. 2a and Supplementary Data **3**)  Supplementary Data 3
Genes (1260): A2M, ABAT, ABCA1, ABCF2, ABCG2, ABHD17C, ABI2, ABLIM1, ACAN, ACO2, ACSF2, ACTA2, ACTB, ACTG1, ACTG2, ACTN2, ADAMTS1, ADAR, ADD3, ADGRB1, ADIRF, ADM, AEBP1, AGRN, AGT, AHCYL1, AHNAK2, AK1, AKAP12, AKAP9, ALDH2, ALDOA, ALDOC, AMER2, AMOTL2, ANGPT2, ANGPTL4, ANKRD10, ANXA1, ANXA2, AP5M1, APLN, APLNR, APLP1, APOC1, APOC2, APOD, APOE, APOL6, APOLD1, AQP1, AQP4, AQP9, ARC, ARL4C, ASAH1, ASCL1, ASS1, ASTN1, ATN1, ATP1A2, ATP1B1, ATP1B2, ATP5F1A, ATP5F1E, ATP5MC2, ATP5ME, ATP5MF, ATP6V0D1, ATP6V0E2, ATP6V1G2, AVIL, B2M, B4GALNT1, BAMBI, BASP1, BBLN, BBOX1, BCAN, BCAS1, BCAS2, BCL3, BDKRB2, BEX1, BGN, BHLHE41, BIK, BIN1, BIRC5, BMI1, BMP8B, BNIP3, BNIP3L, BPIFB4, BPTF, BRI3, BSCL2, BST2, BTG1, BTG2, BZW2, C11orf96, C12orf57, C17orf58, C1QA, C1QB, C1QC, C1QL1, C1QTNF6, C1S, C2orf80, C3, CA10, CA12, CA2, CA8, CA9, CADPS, CALD1, CALM1, CAMK2B, CAMK2D, CAMK2N1, CAMKK2, CAMTA1, CANT1, CAP1, CAPN3, CAPS, CARS1, CAV1, CAV2, CBLN1, CBLN3, CCDC14, CCDC3, CCDC88A, CCDC88B, CCDC92, CCK, CCL2, CCL4, CCN1, CCN2, CCNB2, CCND1, CCNI, CD14, CD163, CD24, CD248, CD34, CD44, CD63, CD74, CD81, CD9, CDCA5, CDH11, CDH2, CDH5, CDK1, CDK2AP1, CDK6, CDKN2A, CDO1, CEBPB, CEBPD, CENPA, CENPM, CENPU, CENPV, CENPW, CETN2, CFAP126, CFAP144, CFAP276, CFAP73, CFAP90, CFAP95, CFB, CHAD, CHADL, CHGB, CHI3L1, CHI3L2, CHN1, CHPF, CHRD, CHRDL1, CHST2, CIMAP3, CITED1, CKB, CKS2, CLCN7, CLDN11, CLDN22, CLDN5, CLEC2B, CLIC4, CLIC5, CLIP3, CLU, CMPK2, CMYA5, CNBP, CNN3, CNP, CNTN1, COL18A1, COL1A1, COL1A2, COL20A1, COL22A1, COL3A1, COL4A1, COL4A2, COL5A1, COL5A2, COL6A1, COL6A2, COL6A3, COL8A1, COL9A1, COL9A3, COLGALT2, COMMD9, COPS9, CORO1C, COX6C, COX7B, COXFA4, COXFA4L2, COXFA4L3, CP, CPE, CPLX1, CPLX2, CRACDL, CRAT, CRIP1, CRLF1, CRYAB, CRYBA4, CSKMT, CSPG5, CSRP1, CSRP2, CST3, CTHRC1, CTSB, CTSC, CTSD, CTSH, CTSL, CTXND1, CXCL10, CXCL12, CXCL14, CXCL3, CXCL8, CXXC5, CYBA, CYP51A1, DAAM2, DACT2, DAG1, DAPK3, DAPL1, DBI, DBNDD2, DCBLD2, DCLK1, DCN, DCX, DDAH1, DDIT3, DDIT4, DDR1, DDX39A, DENND2B, DEPP1, DERL1, DHRS2, DIRAS2, DIRAS3, DKK1, DKK3, DLEC1, DLK1, DLL1, DLL3, DNAJB1, DNALI1, DNER, DPEP1, DPYSL2, DPYSL3, DST, DTNA, DTX3, DUSP1, DUSP12, DYDC2, DYNC1LI2, DYNLRB2, DYNLT5, ECSCR, EDIL3, EDNRB, EEA1, EEF1A1, EEF1A2, EEF1G, EEF2, EFEMP1, EFNA1, EGFL7, EGLN3, EGR1, EGR3, EHD1, EHD3, EIF1, EIF2AK2, EIF4A1, EIF5A, EIF5B, ELAPOR1, ELMO1, ELOB, EMP3, ENAH, ENC1, ENHO, ENO1, ENO2, ENPP2, ENPP6, EPAS1, ERBIN, ERO1A, ERRFI1, ESAM, ESM1, ETV1, EXT2, F13A1, F2R, FABP3, FABP5, FABP7, FADS2, FAM107A, FAM162A, FAM181B, FANCF, FANCI, FANCL, FAT2, FAU, FBLIM1, FBN2, FBRSL1, FCGBP, FCRLA, FEN1, FERMT1, FEZ1, FGF19, FGFR3, FHL1, FIBIN, FJX1, FKBP8, FLNA, FLNC, FN1, FNDC1, FOS, FOSB, FOXJ1, FOXL1, FOXM1, FOXS1, FRZB, FSTL1, FSTL3, FTH1, FTL, FURIN, FXYD1, FXYD6, FXYD7, FYN, GABARAPL2, GABBR2, GABRD, GADD45G, GAL, GAL3ST1, GAL3ST3, GALNT9, GAP43, GAPDH, GAS1, GASK1B, GATA2, GATM, GCGR, GDAP1L1, GEMIN7, GFAP, GFPT2, GFRA2, GGH, GINS2, GJA1, GJB2, GLUL, GNAO1, GNG11, GNG3, GNG5, GNLY, GOLM1, GPC1, GPM6A, GPM6B, GPNMB, GPR17, GPX3, GRAP, GRB14, GRIN1, GRIN2C, GSN, H2AZ1, H3-3A, H3-3B, H4C3, HACD3, HAMP, HAPLN1, HAS2, HBA1, HBA2, HBB, HCRT, HEPACAM, HERC5, HERC6, HES4, HES5, HES6, HIF3A, HIGD1B, HILPDA, HK2, HLA-B, HLA-C, HLA-DPA1, HLA-DPB1, HLA-DRA, HLA-DRB1, HLA-DRB5, HLA-E, HMGB1, HMGN1, HMGN2, HMGN3, HMOX1, HNRNPA2B1, HNRNPD, HNRNPDL, HOATZ, HOMER3, HOPX, HPCAL1, HSP90AA1, HSPA1A, HSPA1B, HSPB1, HSPB8, HSPG2, HTRA1, ICAM1, ID1, ID2, ID3, ID4, IDS, IER2, IFI16, IFI27, IFI35, IFI44, IFI44L, IFI6, IFIT1, IFIT2, IFIT3, IFITM2, IFITM3, IFNGR2, IFT25, IGFBP2, IGFBP3, IGFBP4, IGFBP5, IGFBP6, IGFBP7, IGFBPL1, IL11, IL1B, IL32, IL6, INPP5D, INSM1, IRAK1, IRF9, IRX1, ISCA1, ISG15, ISLR, ITGA1, ITGA3, ITGA5, ITGA7, ITGB1, ITGB4, ITGB8, ITM2A, ITM2B, ITM2C, ITPR2, JPT2, JUN, JUNB, JUND, KCMF1, KCNE5, KCNF1, KCNIP1, KCNN1, KCNQ2, KCNT1, KDELR2, KDM3B, KIF1A, KIF2C, KIF5C, KIF9, KIFBP, KIFC2, KLHDC8A, KMT2E, KRT13, KRT14, KRT16, KRT17, KRTCAP2, KTN1, LAMA4, LAMC1, LAMC3, LAMP1, LAMP2, LAMTOR4, LAPTM4B, LBH, LCAT, LCN10, LCN6, LDHA, LDHB, LDLR, LEPROTL1, LGALS1, LGALS3, LGALS3BP, LGMN, LHFPL2, LILRA1, LILRA2, LIMS1, LIMS2, LIPA, LMTK1, LNX1, LOX, LOXL3, LPCAT1, LRATD1, LRRC17, LRRC32, LRRK2, LRRN3, LSM10, LSM14A, LSM5, LSM7, LTC4S, LTF, LUC7L3, LUM, LUZP2, LXN, LY6E, LY6H, LY96, LZTR1, MAD2L1, MAF, MAG, MAGED1, MAL, MAN1A2, MAOB, MAP1A, MAP1B, MAP2, MAP2K1, MAP4, MAP4K4, MAPKAP1, MARCKS, MARCKSL1, MASP1, MAT2A, MATN2, MBD6, MBP, MCAM, MCM7, MDFI, MDK, MEGF6, MEST, METRN, METTL1, METTL17, MFAP4, MFSD2A, MGP, MGST1, MIF, MLC1, MMAB, MMP11, MMP17, MMP28, MMP7, MMP9, MOB2, MOG, MORF4L1, MORN2, MRPL15, MRPL41, MRPS15, MSTN, MT-ATP6, MT-ATP8, MT-CO1, MT-CO2, MT-CO3, MT-CYB, MT-ND1, MT-ND2, MT-ND3, MT-ND4, MT-ND4L, MT-ND5, MT-ND6, MT1E, MT1G, MT1H, MT1M, MT1X, MT2A, MT3, MTHFD2, MTURN, MX1, MYBPC1, MYC, MYH9, MYL12A, MYL9, MYLK, MYLK2, MYO1B, MYRF, MZT2A, NAA38, NAMPT, NANOS1, NAP1L1, NAP1L4, NAPB, NCAN, NCDN, NDRG1, NDRG2, NDRG4, NDUFA1, NDUFB2, NEFL, NES, NEUROD1, NEUROD2, NFIA, NFIB, NFIX, NFKBIL1, NGFR, NHLH1, NICOL1, NID1, NID2, NKAIN4, NLGN3, NLRP1, NMB, NMU, NNAT, NNMT, NODAL, NOTCH1, NOVA1, NOX4, NPB, NPC2, NPM1, NPPA, NPTX1, NPTXR, NPW, NPY, NR4A1, NRCAM, NRGN, NRN1, NRP1, NRSN2, NSMF, NT5E, NTRK2, NTS, NUCKS1, NUDT1, NUDT21, NUF2, NUP107, NUP42, NUPR1, NUSAP1, OAS1, OAS3, OBSCN, OCIAD2, ODC1, OLFM1, OLFML2A, OLFML2B, OLIG1, OLIG2, ORC6, OS9, OST4, OXCT1, P4HA1, PABPC1, PACC1, PADI2, PARP9, PBK, PCDH12, PCGF3, PCLAF, PCMTD2, PCOLCE, PCP4, PCSK1N, PCSK2, PCYT2, PDCD6, PDE3B, PDGFB, PDGFRA, PDGFRB, PDIA4, PDPN, PEA15, PEAR1, PEMT, PET100, PFDN4, PFDN5, PFKFB2, PFN1, PFN2, PGA5, PGAM1, PGF, PGK1, PGRMC1, PHIP, PHLDB1, PHYHIPL, PIERCE1, PIMREG, PITX1, PKDCC, PKIB, PLA2G2A, PLAAT1, PLAAT4, PLAT, PLAU, PLCH2, PLIN2, PLLP, PLOD1, PLP1, PLPP2, PLS3, PLSCR1, PLTP, PLXDC1, PMP2, PNISR, PODXL, PODXL2, POLR2F, POLRMT, PON2, POR, POSTN, PPIA, PPIB, PPP1R14A, PPP1R14B, PPP1R15A, PPP3CA, PQBP1, PRDX1, PRICKLE1, PRKAR1B, PRKCB, PRMT2, PRR3, PRR5, PRSS23, PRXL2A, PSAP, PSAT1, PSMB9, PSME2, PSRC1, PTCH1, PTGDS, PTMA, PTN, PTPRN, PTPRZ1, PTTG1, PTX3, PURG, PXMP2, QSOX2, RAB13, RAB24, RAB33A, RAB3IP, RACGAP1, RADIL, RAMP1, RAN, RARRES2, RASD1, RASL12, RASSF4, RASSF7, RBP1, RCAN1, RDH10, RDX, RELN, RFC2, RFX4, RGCC, RGMA, RGS1, RGS16, RGS2, RGS3, RGS5, RHBDL3, RHOBTB3, RIT2, RNASE1, RND2, RND3, RNF187, RO60, RPL10, RPL11, RPL12, RPL13, RPL13A, RPL17, RPL18A, RPL19, RPL21, RPL23, RPL23A, RPL27, RPL27A, RPL28, RPL30, RPL31, RPL32, RPL34, RPL35, RPL35A, RPL36, RPL36A, RPL37, RPL37A, RPL38, RPL39, RPL4, RPL41, RPL5, RPL7A, RPL8, RPL9, RPLP0, RPLP1, RPLP2, RPS10, RPS11, RPS12, RPS13, RPS15, RPS15A, RPS17, RPS18, RPS19, RPS20, RPS21, RPS23, RPS24, RPS26, RPS27, RPS27A, RPS28, RPS29, RPS3, RPS3A, RPS4X, RPS5, RPS6, RPS8, RPS9, RPSA, RPTOR, RRM2, RSAD1, RSAD2, RSPH1, RTL8B, RTN1, RTN4, RWDD1, S100A1, S100A10, S100A11, S100A13, S100A16, S100A6, S100B, SAA1, SALL3, SAMD11, SAP30BP, SARAF, SCARB2, SCD, SCG2, SCG3, SCN1B, SCNN1D, SCRG1, SCUBE3, SDC1, SDC3, SDF4, SEC61G, SEC62, SEL1L3, SELENOM, SELENON, SELENOP, SEM1, SEMA5A, SEPTIN8, SERBP1, SERF2, SERPINA3, SERPINA5, SERPINE1, SERPINE2, SERPINH1, SERTAD1, SET, SEZ6L, SF3A3, SFRP2, SGK1, SH3BGRL3, SHC4, SHD, SHFL, SIRT2, SKP1, SLC12A4, SLC16A3, SLC17A7, SLC1A2, SLC1A3, SLC25A6, SLC26A2, SLC2A1, SLC2A3, SLC34A2, SLC38A5, SLC39A14, SLC39A7, SLC44A1, SLC5A3, SLC6A1, SLC6A9, SLC7A5, SLCO4A1, SLN, SLURP2, SMIM30, SMOC1, SMPD4, SNAP25, SNAP91, SNCB, SNED1, SNORC, SNRPF, SNX1, SNX22, SOCS3, SOD2, SORL1, SORT1, SOX10, SOX18, SOX2, SOX4, SOX6, SOX8, SOX9, SPAG5, SPARC, SPARCL1, SPHK1, SPINK8, SPOCD1, SPON1, SPON2, SPP1, SPSB1, SQSTM1, SRC, SRGN, SRI, SRP14, SSR4, STAB1, STAT1, STAT3, STEAP3, STMN1, STMN2, STMP1, STRN4, STXBP1, SULF1, SUN2, SUSD2, SVIP, SYN1, SYNPR, SYT1, SYT4, SYT8, TACSTD2, TADA1, TAF1D, TAGLN, TAP1, TBX1, TBX2, TCEA2, TCEAL4, TCF12, TCF15, TCF4, TCF7, TCIM, TDO2, TENM2, TENT4A, TF, TFDP1, TFF3, THBS2, THBS4, THY1, TIMP1, TIMP2, TIMP3, TIMP4, TK1, TLE5, TM4SF1, TM9SF1, TMED4, TMEM106C, TMEM132A, TMEM14B, TMEM158, TMEM160, TMEM178A, TMEM231, TMEM47, TMSB10, TMSB15A, TMSB4X, TMT1B, TNC, TNFRSF12A, TNFRSF18, TNFRSF21, TNNC1, TNR, TOMM7, TOP2A, TPD52L1, TPI1, TPM1, TPM2, TPP1, TPPP3, TPR, TPSB2, TPST2, TPT1, TRAF4, TREM2, TRH, TRIB2, TRIL, TRIM47, TRIR, TRO, TROAP, TSC22D1, TSC22D3, TSC22D4, TSPAN14, TSPAN4, TSPAN7, TTC3, TTYH1, TUBA1A, TUBA1B, TUBA1C, TUBB2A, TUBB2B, TUBB3, TUBB4A, TUBB6, TUBGCP6, TYMS, TYROBP, UBA52, UBALD1, UBB, UBC, UBD, UBE2C, UBE2S, UBE2T, UBXN4, UCHL1, UFD1, UGT8, UPK3BL1, UPP1, UQCR11, UQCRQ, USP11, USP18, USP8, USP9X, VAMP2, VAMP5, VCAN, VEGFA, VEGFB, VGF, VIM, VOPP1, VSIG10L, VSNL1, VWA1, VWF, WARS1, WBP2, WIZ, WLS, WSB1, WSCD1, WWTR1, YBX1, YBX3, YWHAQ, YWHAZ, ZBTB18, ZBTB20, ZDHHC9, ZEB1, ZFP36, ZFP36L2, ZFR, ZIC1, ZIC2, ZMYND10, ZNF135, ZNF211, ZNF395, ZNF428, ZNF462, ZNF488, ZNF574, ZNF692, ZNF787, ZWINT, ZYX

Column: 41467_2023_36707_MOESM8_ESM.xlsx-Supplementary_Data_5-Unnamed_2
Caption: across glioma samples (pan-glioma) or specific tumor types (DMG, GBMIDHwt, and GBMIDHmut) (Supplementary Data **5**)  Supplementary Data 5
Genes (602): A1BG, A2M, ACTB, ACTG1, ADIRF, AIF1, ALDOA, ANAPC11, ANXA1, ANXA2, AP2M1, AP2S1, APOC1, APOC2, APOD, APOE, APRT, ARF1, ARL4C, ARL6IP5, ARLN, ARPC3, ASAH1, ATF4, ATOX1, ATP5F1B, ATP5F1D, ATP5F1E, ATP5IF1, ATP5MC1, ATP5MC2, ATP5MC3, ATP5ME, ATP5MF, ATP5MG, ATP5MJ, ATP5MK, ATP5PD, ATP5PF, ATP5PO, ATP6V0B, ATP6V0C, ATP6V0E1, ATP6V1F, ATP6V1G1, ATRAID, AURKAIP1, B2M, BAALC, BBLN, BEX1, BEX3, BLOC1S1, BNIP3, BRI3, BRK1, BSG, BST2, BTF3, C11orf96, C12orf57, C18orf32, C19orf53, C1QA, C1QB, C1QBP, C1QL1, C1orf122, CALM1, CALM2, CALM3, CAMTA1, CCDC167, CCDC85B, CCL2, CD63, CD74, CD81, CD99, CEBPB, CEBPD, CFL1, CHCHD1, CHCHD10, CHCHD2, CHCHD5, CHI3L1, CIAO2B, CIB1, CISD1, CKB, CKS2, CLEC2B, CLIC1, CLTA, CLU, CNIH4, COA3, COL4A2, COMMD6, COMT, COPRS, COPS9, COX14, COX16, COX4I1, COX5A, COX5B, COX6B1, COX6C, COX7A2, COX7B, COX7C, COX8A, COXFA4, COXFA4L2, CRIP2, CRYAB, CSNK2B, CSRP2, CST3, CSTB, CUTA, CWC15, CXCL14, CYB5A, CYBA, CYSTM1, DAD1, DBI, DCTN3, DCXR, DDIT3, DDT, DNAJC15, DNPH1, DRAP1, DYNLL1, DYNLRB1, DYNLT1, EDF1, EEF1A1, EEF1D, EEF1G, EID1, EIF1, EIF3F, EIF3K, EIF4EBP1, ELOB, EMC4, EMC6, EMP3, ENO1, FABP7, FAM162A, FAM174C, FAM229B, FAU, FCER1G, FCGBP, FIBIN, FIS1, FJX1, FKBP2, FLNA, FMC1, FTH1, FTL, FXYD6, FXYD7, GABARAP, GABARAPL2, GADD45GIP1, GAP43, GAPDH, GFAP, GNAI2, GNG10, GNG11, GNG5, GPX4, GSTK1, GSTP1, GTF2A2, GTF2H5, GTF3C6, GUK1, H1-0, H1-10, H1-2, H2AX, H2AZ1, H2AZ2, H3-3B, HBA1, HBA2, HBB, HCFC1R1, HIGD2A, HINT1, HLA-A, HLA-B, HLA-C, HLA-DPA1, HLA-DPB1, HLA-DRA, HLA-DRB1, HMGN3, HNRNPA0, HNRNPM, HOPX, HSBP1, HSP90AA1, HSP90AB1, HSPA1A, HSPA8, HSPB1, HSPE1, HYPK, ID1, ID2, ID3, IER2, IFI27L2, IFI6, IFITM2, IFITM3, IGFBP2, IGFBP7, IMP3, INAFM1, ISG15, ITM2B, ITM2C, JPT1, JTB, JUN, JUNB, JUND, KCNF1, KRT10, KRTCAP2, LAGE3, LAMTOR1, LAMTOR2, LAMTOR4, LAMTOR5, LAPTM4A, LDHA, LDHB, LGALS1, LGALS3, LSM2, LSM4, LSM7, LSM8, LTF, MAGEF1, MAGEH1, MANF, MARCKSL1, MDK, MEA1, MGP, MGST1, MGST3, MICOS10, MICOS13, MIEN1, MIF, MORN2, MPC1, MRFAP1, MRPL14, MRPL20, MRPL27, MRPL33, MRPL40, MRPL41, MRPL51, MRPL53, MRPL54, MRPL57, MRPS18C, MRPS21, MRPS24, MSRB2, MT-ATP6, MT-CO1, MT-CO2, MT-CO3, MT-CYB, MT-ND1, MT-ND2, MT-ND3, MT-ND4, MT-ND5, MT1E, MT1M, MT2A, MT3, MTLN, MYDGF, MYL12A, MYL12B, MYL6, MZT2A, MZT2B, NAA10, NAA38, NACA, NDUFA1, NDUFA11, NDUFA12, NDUFA13, NDUFA2, NDUFA3, NDUFA7, NDUFA8, NDUFAB1, NDUFAF3, NDUFAF8, NDUFB10, NDUFB11, NDUFB2, NDUFB4, NDUFB6, NDUFB7, NDUFB8, NDUFB9, NDUFC1, NDUFC2, NDUFS4, NDUFS5, NDUFS6, NDUFS7, NDUFV2, NEDD8, NENF, NHP2, NICOL1, NMB, NME1, NME2, NME4, NNMT, NOL7, NOP10, NPC2, NPDC1, NUPR1, OAZ1, OCIAD2, OLIG1, OLIG2, OST4, OSTC, PARK7, PCBP1, PCSK1N, PDCD5, PDCD6, PDLIM2, PFDN2, PFDN4, PFDN5, PFN1, PHLDA2, PHPT1, PIN1, PKM, PMP2, PNKD, POLE4, POLR2F, POLR2G, POLR2I, POLR2J, POLR2K, POLR2L, POMP, PPDPF, PPIB, PPP1R14A, PRCP, PRDX1, PRDX2, PRDX4, PRDX5, PRELID1, PSENEN, PSMA2, PSMA6, PSMA7, PSMB1, PSMB10, PSMB2, PSMB3, PSMB6, PSMB9, PSMD8, PTGDS, PTMA, PTMS, PTN, PTTG1, RAB5IF, RABAC1, RACK1, RAMP1, RAN, RBIS, RBP1, RBX1, REEP5, REX1BD, RHEB, RHOA, RHOB, RNASEK, RNF181, RNF7, ROMO1, RPL10, RPL11, RPL13, RPL13A, RPL14, RPL15, RPL18, RPL19, RPL22, RPL22L1, RPL24, RPL27, RPL28, RPL29, RPL3, RPL30, RPL31, RPL32, RPL35, RPL35A, RPL36, RPL37, RPL37A, RPL38, RPL4, RPL5, RPL6, RPL7A, RPL8, RPLP0, RPLP1, RPLP2, RPS11, RPS12, RPS14, RPS15A, RPS16, RPS19, RPS2, RPS20, RPS21, RPS23, RPS24, RPS27, RPS27A, RPS27L, RPS29, RPS3, RPS3A, RPS4X, RPS5, RPS6, RPS8, RPS9, RTL8C, RTRAF, S100A1, S100A10, S100A11, S100A13, S100A16, S100A6, S100B, SAP18, SAT1, SCAND1, SCRG1, SEC61B, SEC61G, SELENOH, SELENOK, SELENOM, SELENOW, SEM1, SERF2, SERP1, SERPINA3, SF3B5, SF3B6, SH3BGRL3, SIVA1, SKP1, SLC25A6, SLIRP, SLN, SMDT1, SMIM26, SNRPD2, SNRPD3, SNRPF, SNRPG, SNRPN, SNU13, SNX3, SOD1, SOX11, SOX2, SOX4, SPARC, SPARCL1, SPCS1, SPP1, SRI, SRP14, SRSF9, SSBP1, SSR2, SSR4, STMN1, STMP1, SUB1, SUMO2, TAGLN2, TALDO1, TBCB, TCEAL9, THY1, TIMM13, TIMM8B, TIMP1, TIMP4, TMA7, TMEM147, TMEM14B, TMEM14C, TMEM160, TMEM258, TMEM50A, TMSB10, TMSB15A, TNFRSF12A, TOMM20, TOMM5, TOMM6, TOMM7, TPI1, TPT1, TRAPPC1, TRAPPC5, TRIR, TRMT112, TSC22D4, TSPAN3, TSPO, TSPYL1, TUBA1A, TUBA1B, TUBB, TUBB2B, TXN, TXNDC17, TXNL4A, TYROBP, UBA52, UBB, UBC, UBE2C, UBE2S, UBL5, UCHL1, UFC1, UQCC2, UQCR10, UQCR11, UQCRH, UQCRQ, UXT, VAMP5, VIM, VKORC1, VMP1, VPS28, VPS29, WDR83OS, YBX1, YPEL3, ZNF428, ZNHIT1

Column: 41467_2023_36707_MOESM10_ESM.xlsx-Supplementary_Data_7-Supplementary_Data_7_A_list_of_RG-Vs-AC-specific_genes_based_on_Bhaduri_et_al_GBM_scRNA-seq
Caption: in RG-like cells than AC-like cells in the GBM scRNA-seq dataset (“Methods”, Supplementary Data **7**)  Supplementary Data 7
Genes (363): ABL2, ACTB, ACTG1, ACTN1, ACTN4, ADAM9, ADM, AEBP1, AKAP12, ANGPTL4, ANKRD28, ANXA1, ANXA2, APLN, APP, ARF1, ARHGEF2, ARID5B, ARL4A, ARL4C, ARRDC3, ATF3, ATF4, ATP1A1, ATP6V1F, BCAT1, BCL2L1, BIRC3, BNIP3L, BRD4, BRIX1, BTG1, BTG3, C1R, CA12, CA9, CACNA1A, CALD1, CALR, CALU, CAST, CAV1, CAVIN1, CBX3, CCDC59, CCN1, CCNL1, CCT6A, CD44, CEBPD, CHD1, CHPF, CITED2, CKS2, CLEC2B, CLIC1, CNIH4, CNOT2, COL1A2, COL5A2, COL6A1, COL6A2, CPVL, CREB5, CXCL8, DAPK3, DDX18, DDX41, DNAJB1, DPYD, DUSP1, DUSP6, EGR1, EIF2S2, EIF3B, EIF4EBP1, EIF4H, EMP1, ENC1, ENO2, ERO1A, FAM162A, FAM20C, FAU, FBXO32, FKBP1A, FLNA, FLNC, FOS, FOSB, FOSL2, FSCN1, FXYD5, FXYD6, GALR1, GAP43, GAPDH, GBE1, GFPT2, GLIPR1, GNL3, GPC1, GRB10, GSDME, H2AZ1, HILPDA, HLA-B, HMGA1, HMOX1, HRH1, HSP90AA1, HSP90AB1, HSP90B1, HSPA1A, HSPA1B, HSPA5, HSPA9, HSPE1, IER2, IFRD1, IGFBP2, IGFBP3, IGFBP5, INAFM1, ITGB1, JUN, JUNB, JUND, KCNE4, KDELR2, KLF10, KLF4, KLF6, KMT2E, KRTCAP2, LDHA, LGALS1, LGALS3, LIMA1, LMAN1, LOX, LSM5, LSM8, LY96, MAFF, MAP3K20, MCL1, MEST, MET, MIDN, MIF, MRC2, MRPL32, MT1E, MT1M, MT1X, MT2A, MTLN, MYADM, MYC, MYL6, MYOF, NAMPT, NDRG1, NDUFAF2, NDUFS5, NEDD9, NES, NFIC, NFKBIA, NFKBIZ, NIBAN1, NNMT, NOP56, NOVA1, NRN1, NXT1, OCIAD2, OST4, P4HA1, P4HB, PABPC1, PABPC4, PCSK1, PDIA4, PDPN, PGK1, PGM2L1, PHC2, PHLDA1, PLAU, PLOD1, PLOD2, PLOD3, PLP2, PPIA, PPP1R14B, PPP1R15A, PRDX4, PRSS23, PSMA7, PTGS2, PTMA, PTPN12, PTX3, PURB, PYGL, RBIS, RBMS1, RGS17, RGS2, RND3, RNF24, RNPS1, RPL10, RPL10A, RPL11, RPL12, RPL14, RPL18, RPL18A, RPL23, RPL23A, RPL24, RPL26, RPL27, RPL27A, RPL28, RPL29, RPL30, RPL31, RPL32, RPL34, RPL35, RPL35A, RPL36, RPL36A, RPL36AL, RPL37, RPL37A, RPL38, RPL39, RPL41, RPL9, RPLP0, RPLP1, RPLP2, RPS10, RPS11, RPS12, RPS13, RPS14, RPS15, RPS15A, RPS16, RPS17, RPS18, RPS19, RPS20, RPS21, RPS23, RPS24, RPS25, RPS26, RPS27, RPS27A, RPS28, RPS29, RPS3A, RPS5, RPS7, RPS8, RSRC2, S100A10, S100A11, SEC31A, SEC61B, SEC61G, SEM1, SERBP1, SERPINE1, SERPINH1, SEZ6L2, SGK1, SH3GL1, SLC16A1, SLC16A3, SLC2A1, SLC2A3, SLC38A2, SLC39A14, SLC4A7, SLN, SMIM26, SMIM3, SMS, SNRPB, SNRPB2, SNRPE, SOCS3, SOX11, SOX4, SPOCD1, SRD5A1, SRPX, SSBP1, STEAP3, SYNE2, SYNPO, SYTL2, TAF1D, TAGLN, TBCA, TCEAL9, TCIM, TGFB1I1, THY1, TIMP1, TM4SF1, TMEM158, TMEM258, TMEM45A, TMSB10, TMSB4X, TNC, TNFAIP3, TNFRSF12A, TOMM7, TPD52, TPI1, TPM2, TPM4, TRA2B, TREM1, TRIM56, TRIO, TUBA1B, TUBA1C, TUBB, TUBB4B, TUBB6, TUT7, TXN, TXNIP, UBA52, UBC, UCHL1, UQCRH, UQCRQ, VAT1, VEGFA, VIM, VKORC1, VMP1, WEE1, YBX3, YWHAG, ZDHHC9, ZFP36, ZFP36L1, ZFP36L2, ZNF395, ZYX
